Paper: PMC5517520 (part 37 of 64)
Source: Rummagene, which extracts columns of genes from supplementary tables. Genes are given as human symbols even where the study used another organism, and not in the table's order.

Column: 41598_2017_5960_MOESM5_ESM.xlsx-Supplementary_Table_5-Unnamed_275
Caption: (PKSP) search to identify novel putative substrates of these kinases. The resulting search produced 1234**5**  Supplementary Table 5
Genes (1382): PCYT1B, APLP2, KIF15, GAS2L1, KCNV2, IGSF9B, SNX5, STON2, RTL8B, SYNE3, HTR4, WNT2B, CPSF2, PGK2, HOXA2, SEMA6C, ITIH6, DSP, TEX35, SRPRB, NRXN2, CCDC181, PIGZ, PMFBP1, NR0B1, TMEM131L, IDNK, RNF212, GSTM4, EVPL, LRRC37B, MS4A6E, CNKSR1, CDH19, ADCYAP1R1, MYO9A, USP49, CCDC40, FANCC, FAM181B, GPRC5D, KMT2A, TDRD5, BRPF3, CFAP46, PDK1, ARHGAP21, VCAM1, NRG2, CDKL2, AMPD2, NAP1L2, ZAP70, CRHBP, SAMD11, N4BP3, SERPINA7, SREBF1, PRB1, TDRD7, ATP8B2, KCNH2, SPEF2, HMGXB4, ANKRD36, CCDC71, FBH1, MROH2B, CFAP54, SON, SLC35F4, AQR, ZNF407, ZFAND6, AP5S1, KRT84, ZFHX3, PCDHB3, LRIG1, HS2ST1, KAT6A, KIF5B, FANCE, NLK, FGD4, TBC1D2B, PPP4R3B, OGDH, FBXO28, KIAA0232, DTX3, LTBR, GOLGA8J, GSDMB, TCP11X2, KIAA1586, KRT19, NWD1, TDRKH, GRHL1, PPFIA1, OTX2, ITPR1, HSF2, NDC80, SLFN11, STRIP1, TRPC6, DACT2, SGSH, ZBTB6, SLC22A31, KRT38, NAT10, AKAP9, SLC25A17, AGBL1, SPATA7, TTC21B, TRA2B, BCLAF1, RIPK2, KRT18, OR8J3, LIMCH1, SLC61A1, MAST3, DCLK2, ABLIM3, WDR83, HSPA8, FAM53B, SHLD2, INTS15, SNAPC4, DCHS2, INHBE, GP1BB, WRNIP1, PHIP, ICAM2, ANAPC4, USP34, LCK, TKFC, SOS2, ITPRID2, DOCK10, MPP7, ANO7, PIDD1, OR10D3, STMND1, DHRS9, HS3ST5, PHC3, TRIM31, ANKS1A, TACC1, MACF1, SPG11, SIPA1L2, BICDL1, KDM5D, TNNT1, NBAS, GPR153, TOGARAM1, SNAP23, PXMP4, ING4, B3GNT7, NPY, MELK, MIOS, CSN2, MT-ND2, RPAP1, OR51A2, SLC2A13, RHBDD3, LIMK1, PPP4R4, IGHMBP2, DENND1A, SERPING1, CALB1, KCP, ITSN2, KRT20, RAB7B, EXPH5, OR51A7, STK3, KNTC1, GOLGA8T, PRDM9, DNAJC17, ACOXL, LRRC15, SPATA2, KIZ, LRRFIP1, NDRG2, CLTC, ZDHHC1, DDN, OR51F2, ADGRB1, FRS2, CCR3, EEF1D, LAMA3, FCGRT, ESRRB, FES, PIK3R5, LOC400499, ARPP21, ZNG1F, RIMBP3, RHPN2, WDR35, ZNF143, PCNX1, SRSF4, NRXN1, TRIM13, CARD6, GNL3, FSIP2, JMJD1C, DNAH10, HERC1, DENND4C, SNPH, ZGRF1, HECTD4, KIF22, PTCHD4, CYP7A1, DLGAP1, PALM, SLF2, PKHD1L1, CHD9, ZDHHC8, PHLDA1, MAPT, ZFAND4, ITM2C, CFB, LPO, BLZF1, RGPD8, LRRC9, SPAG9, CHD8, DQX1, TRIM38, DSN1, GSTM2, ZBTB17, MADD, TRPC7, ANKAR, PMM2, SNTN, RIMBP3C, EAPP, MYO18B, PRPSAP1, PRB4, TMPRSS12, CCDC14, NUP133, DUSP11, NARS2, CDK12, WDR36, MTR, F2RL3, MSL1, TARS2, DBX1, OR1L8, HIVEP3, DLG1, MCM9, POLRMT, POLG2, DCUN1D2, NCAPH, PPP1R9A, ABHD1, APOB, TP63, NIN, INTS7, HACD1, ZG16B, SFI1, SETD1B, PPP1R14D, SLC45A4, DRP2, RUBCNL, BACE2, SLC4A5, LRCH1, C16orf96, DCAF1, GOLGA3, GOLGA8O, AKAP17A, SPEN, EIF2D, KIAA0753, RFX8, KRT12, CRACR2B, RTN4RL2, MYMK, SPATA3, GMPPA, HSPA1A, RGPD4, MSTO1, PRPF40A, POU2F1, GALNS, PI4KB, FICD, KRT14, DISP1, KIF1A, DIRAS1, FAM171A2, NLRC3, KRT78, IQGAP2, SMIM9, ZFYVE26, KCNE5, NARS1, MAP3K14, PSME4, CEP162, ATOSB, VPS8, PLEKHH1, TRPM4, BPIFA2, IL5RA, CENPF, GLI2, CLK1, LTN1, RASGRF2, RARS1, ZPBP, NIPBL, BRD10, CLTB, PAQR6, MRPL58, CHL1, CKAP4, TERF1, FAM53A, ARMCX3, PYM1, VPS18, KCNH1, SOWAHB, FRYL, LRIT2, KASH5, RTN3, LGR6, ITPR3, IMPG1, OXSM, AKIRIN1, APOBEC4, BCL2L14, PFN2, OCSTAMP, USP4, KRT82, TBCD, SPAG8, NYAP2, SLC9A2, KPNB1, SLC35A3, VPS13C, CADPS2, TSHZ1, U2SURP, CHD2, LTK, GPR152, ENTREP1, RGPD3, NOBOX, DMBT1, HSPA1L, PLEKHA7, XK, UNK, VCAN, DNAH2, EPB41L4A, KRT86, ARHGEF35, ZNF410, JMY, GID8, ABCF2, SCN8A, SH2D4A, STK36, ZFP69, GINM1, ANKRD6, PCDHA12, YME1L1, TSBP1, OR2Y1, THY1, GSTM1, HNRNPU, MYH7B, NRROS, STRN, HSPA14, SULF2, TSPY8, NFE2L3, SETMAR, POLR3A, RGS12, BCL2L11, KRR1, TLR6, THAP4, MGA, TEX264, DYNC1H1, MX1, FAM184B, XYLT1, KIF4A, IFT43, ZCCHC14, VPS72, KRT83, SORL1, WNK1, AARS2, CSTF1, ANKRD36C, EIF2S1, SLC38A11, SYTL5, SMOX, PARP8, COLEC10, CSMD3, KLF6, ZC4H2, SIAH2, SWT1, CEP192, TOP3A, DNAH3, NLRP11, FGD1, SERPINI1, HS3ST6, NRXN3, GSTM5, CROCC2, CCDC186, SEPSECS, PRRC2C, NFE2L1, UTP14C, CCDC141, BTF3L4, RAD18, TEX11, INTS3, MAP3K9, HLX, MS4A6A, TMEM121, NAE1, ARL13A, TLN2, DOCK1, FHIP2B, ELL2, CASS4, SPOCD1, NUP188, ST8SIA4, TEKTIP1, UCKL1, SIRPD, ABHD14A-ACY1, MED13, DNAH9, LGALS9, GALNT14, GAL3ST2, MPO, WDR46, NIM1K, PHF8, PACS1, IMPG2, SNRNP200, SANBR, FZD6, GTF3C5, PDSS1, E2F3, FIBIN, MUC13, PCDHGB5, SMC2, SPECC1L, SLC22A14, ATAD5, ERBB4, TTN, USP37, PUS7L, VPS13D, COMMD7, TTLL8, ALDH2, ALPG, GEN1, FDPS, CCDC13, CCDC178, SCN1B, TOPORS, NCOR2, RSPH10B, SACS, XIAP, CARMIL3, BIN2, AHCTF1, RAB12, CLRN3, PLEKHG4, CLSPN, INHBA, PRICKLE2, ANKRD17, LRRC75B, PLTP, ZCCHC7, RSPH10B2, TNFRSF9, PDE6B, SPATA31D1, MBD5, RAPGEF3, AP2A2, MED13L, MYL10, ATRX, CNGA1, SLCO4C1, ZC3H11A, HS3ST3A1, BRD9, STARD9, PIF1, KCND2, PBRM1, MALRD1, TMEM74, LEP, GOLGA8F, NAPSA, PANK4, CREB3L1, WWC2, ZW10, EXOG, UTP14A, RPGR, LRRC47, OR51A4, PI15, RUFY1, ACACA, SRSF6, PTPRD, CDH2, TOR1AIP2, SNAP25, KYNU, TBC1D22A, LUM, SACK1F, FNBP4, MNAT1, SYNE2, C20orf202, PTPRR, TSPAN10, RGPD5, AK3, RASAL2, BRWD1, TUBGCP6, ANKRD30A, WFDC8, ECT2L, CAND1, DST, GC, EZR, PLD6, ABCB5, TTPA, GASK1B, HEPACAM, CFAP74, SERPINA6, KIF13B, DOCK11, APOM, EZHIP, SCG2, TNS3, FIS1, CELSR1, WDPCP, ACP3, FAM161B, PDCD11, PARVA, PRR14L, PCDHB16, UVRAG, FLNA, PLS3, TAS2R41, AGAP4, GPATCH8, ANLN, CEP131, PPP1R26, TNNI3, ODAD4, NFS1, PPM1E, TBC1D17, SRPRA, HMX2, ZNF469, PLEKHO1, IL12RB1, CDH4, HS3ST3B1, SLC26A6, ASB15, EMD, TSPY4, SKP2, CDK5RAP2, SERPINH1, TLR2, EP300, MORC4, PBX4, GPR149, CACNG5, PSIP1, GLCCI1, HASPIN, GSAP, KLF7, CEP295, PDE6G, ATP2C2, TTK, ST7L, SYNGAP1, RAPGEF2, ARHGEF1, MAGEB4, GAB1, CCL21, GPR62, PRB3, ORC6, PRPSAP2, ZNF268, KRT13, CEBPE, PHF20L1, SAAL1, ROBO4, HS3ST1, ZFP91, CCDC87, MAP4K1, KIR3DS1, NRK, TNK1, GRM5, CPSF6, RASAL1, MTF1, SLC13A4, EFCAB13, LRR1, BCL11A, MAPK8IP3, PSD2, TP53I3, MUC20, TMEM43, CUL4B, SBF2, JUP, ADGRF3, COMMD3, DAPK3, ASTE1, CIB2, KIF4B, LRRIQ4, PARD3, MTF2, SLC60A2, RGS3, LDLR, MX2, TSPOAP1, EMILIN3, RPL13, PKD1, GOLGA8Q, TRIM29, PRH1, ADGRE3, TUBGCP2, NPC2, MAP1B, GOLGA8B, MYOF, ASAP1, OSBPL1A, CIMAP2, RECQL4, OR51E1, EXTL3, SUMF2, MAIP1, MYCBPAP, PDS5A, SECISBP2, NICOL1, FAM131B, HTT, USP31, CHIC2, GLI3, CAMSAP2, AAAS, PTPRF, USH2A, LCOR, LRTM2, CSMD2, MAP1A, SKIDA1, CCDC57, PKD1L3, HIRIP3, TMEM260, INSYN2B, LRIG2, CTNND1, OR8J1, SPTBN2, HPN, CIBAR2, KCNE3, CITED1, NIPAL1, ATG2B, RBM15, SIL1, NECAB3, PPP1R21, ALDH1B1, ZNF771, LSG1, KIR2DL5A, RAD54B, C6orf136, TNIK, CFAP43, LGR4, TMEM132A, PTPRO, GPNMB, ATP9A, CINP, NSD2, RSF1, CPAMD8, KDM5C, PEX10, RIMBP3B, TICRR, C6orf132, CTBP1, C11orf42, AKAP13, KLK7, SCAPER, HSPA1B, POU6F2, FAM114A1, RPUSD3, PIBF1, KRT37, STEAP2, PROP1, OTOA, MUC5B, NCKAP5, MIGA2, F13A1, HSPA6, MAN2B1, ZC3H7B, KCNRG, SCARF1, HSP90AA1, POU2F2, ZNF777, PLPP5, CYP2S1, ASB8, PPRC1, CAVIN1, SHTN1, PPFIA3, ANKRD40CL, STARD6, RACK1, WDR6, TAS2R7, SPMAP2, GPRC6A, AGBL3, DHCR7, LRRIQ1, MAP2, GOLGA8K, MBD3, TANC1, PDGFRB, INF2, DPPA4, HUWE1, LUZP1, POLR2D, MMRN2, MAST4, KRT81, MAP4K2, RAD51, FYB1, SLC9C1, LAMC2, OR51G1, TINAG, FOCAD, ASGR1, MEGF8, P2RX6, CDC45, CCDC62, RBM39, HUNK, GOLGA8N, SNRPA1, RHOJ, KRT24, N4BP2L2, PCNT, EDEM1, NUMA1, AMFR, DYM, WDFY3, NAA20, OPN4, FHAD1, FXN, NIPAL4, PRKRA, MYOM1, CELF5, PPAT, LEPR, CUL4A, RGSL1, ATP6V1B1, TPRA1, LOXL2, CDK18, SAV1, IPO11, FAM151A, PGAM5, PIK3R1, PLCH1, ERMAP, TLR8, ABL1, DNAJA3, GOLGA8A, DNAH12, PCBP4, CLYBL, NFKBIE, CCPG1, ABHD14A, CPLANE1, MBOAT7, MYH3, USP10, SYN2, CNR2, ATXN3, WNK2, CGNL1, LAMB4, XPO7, MRPS28, RIGI, ARHGAP29, TNR, CCDC175, CATSPERG, DSCAM, BEST4, UNC79, TFAM, GPR161, ITGA5, GPR88, PNPLA2, CHD7, FAM227B, MDN1, DHX38, FCHO1, SZT2, PLEC, TSPY2, PTPRS, TAF2, BAHD1, RASSF8, SPATA6, ARHGEF12, ZC3H13, MYH13, TET3, DOP1A, ATP12A, PPP3CA, SCRIB, TFEC, CDH9, TSPY10, EXD1, ABCC2, KCND3, TMEM94, SSH1, NCR3, IFT54, AAMP, EHBP1L1, DMXL1, TRPM6, MTERF1, GOLGA8M, DSC2, C2CD3, DOCK3, LAMC1, MAP3K5, KIF21A, POLR1A, PIP4P1, ANKFY1, MFGE8, KRT32, SPTSSB, SYN1, DCC, CDH10, BLTP2, TUSC1, TPST1, NEO1, TENT4B, ELF4, DOCK5, PURG, INVS, LRTM3, AP5Z1, LRRC32, MUC16, C22orf42, SYF2, ADAM11, EIF3B, SHROOM2, ABCF3, MUSK, CLN6, CELSR3, NAIP, NHSL3, SEC14L3, MARF1, AMN, RANBP2, CDC42EP4, OSBPL2, EMILIN2, FHOD1, DNAI3, SEMA5B, BAZ2B, ANK2, OR6K2, SKA3, ARHGEF5, POTEA, LDHAL6B, RPAIN, VIPR1, SYBU, ITGB1BP2, CIDEB, KANK2, EDEM2, THAP9, TMEM210, SCLT1, PPFIA2, CHURC1, F2R, STAG3, IQCE, EHMT2, MUC17, CPSF1, SUPT6H, SH2B2, CD101, ASAP3, ARHGAP6, TBC1D12, ANXA6, AKAP6, SEC31B, DOCK2, ZNF541, CFAP92, TM9SF2, VPS37A, AGBL4, NOB1, SLC6A16, ANKRD26, SYCN, PRB2, MYO15A, SLX4, FAM169A, RAPGEF6, SMC6, IL6ST, CCDC61, SNTB1, MYH15, ALPI, CD1E, ADGB, FRG1, VAX1, ALPP, LRRCC1, BMPR2, AP1G1, HORMAD1, GCC2, FMNL3, SETD1A, ATP7B, FGD3, LRRC8A, POLQ, NGLY1, KIR2DL5B, EYA1, TNFRSF4, VRK3, TRPC3, NUP93, CCDC39, SRRM2, PDZD2, SIGIRR, GPR135, ZGPAT, GRIP2, DIP2B, ZNF219, SPECC1, ASCC3, TP53INP2, MYPOP, HSPA2, MYT1, NEUROG2, LRPPRC, HPSE2, ICE1, COXFA4L2, SNAP47, PPP6R3, HS3ST4, KIF14, NYAP1, PYGL, CD5, ADGRL4, CCDC63, RYR1, LBR, PTCHD1, PODN, MUC15, TTC14, DSCAML1, ROBO1, CFAP221, MUC5AC, SLC35F5, SBF1, MYCN, DVL3, NCOR1, FANCM, KIAA0408, CDH5, PLEKHB2, RNF222, GARIN5B, PODXL2, MATN4, ATP13A5, TMPRSS4, RGPD2, RGS7BP, HJURP, VCP, IPO9, CDADC1, SYNE1, OR51G2, ALG1, PRPF40B, AFF1, KIAA1614, TMEM230, DNAH7, RAD51D, ALAD, APPL1, FRAS1, CIRSR, USP24, WWC1, KRT17, CCL27, TRIM11, CES1, TAS2R42, DICER1, CNOT1, SLC17A6, HOXC11, UGP2, CROCC, UNC13A, RNF31, CEP128, HAVCR2, ANKHD1, SARDH, PROM2, D2HGDH, HMCN2, LIPK, SLC25A21, DNAH1, SLC27A6, FAM186B, ANTXR1, DUSP4, COLQ, SEC23IP, TTLL4, PLEKHM3, C2CD4A, GPALPP1, CEP97, ZNF772, PDXDC1, FLG, NETO1, LRRN4, IL9R, SPTBN5, SPTBN4, VPS13B, TGM4, ACAD8, FAM47A, ALK, VWA3B, RNF213, APAF1, SLC1A6, USP28, PARP4, PPP6R1, GOLGA8H, SCARA3, LMNA, MAGEC1, KRT85, MEAF6, DHRS4L2, PP2D1, EFHC2, NPEPPS, DISP2, BPTF, DNMT3A, METTL18, SUMO1, TNS4, SAMD1, TNRC18, HHAT, GARIN2, TRPV5, M6PR, MAGEE1, PDS5B, KRT16, UNC93B1, SCTR, DMRTC1, EP400, SPACA6, ECD, CEP43, ZSCAN29, TLR9, CCDC7, LPAR4, KIF21B, C4orf50, ADCY8, CFAP65, OLIG3, DNAH6, SLC35D2, TPH2, IRF2BPL, CEACAM7, XIRP2, L3MBTL2, SYCP2, AGAP5, C1orf216, FBXL16, CCDC180, CEP44, ABL2, ALDH16A1, LVRN, AK5, SCN9A, C2CD4B, RICTOR, HMX3, CHADL, COA6, NRBF2, GUCY2C, GPR179, ANKRD30B, ANKRD36B, ARID4A, FLT4, RNF225, HCN2, IRS1, SALL3, DHRS4, KCND1, MUC4, RTL9, TTF2, LATS2, ATP13A3, CX3CL1, GTSE1, IFT80, KRT15, DOCK6, NGB, CADPS, FTHL17, BTF3, DIXDC1, IL17B, ZNF827, AHNAK2, HARS2, DHX9, NAV3, RGPD1, CCDC170, CFAP47, CLK4, IRF1, SLFN13, ANKRD49, SDR42E2, LRRC45, BAZ1A, CSPP1, SHISA6, MAGED4, STEAP3, PIKFYVE, TERB1, ARHGEF25, MT-ND1, LRRIQ3, STX3, TUBB6, OR51F1

Column: 41598_2017_5960_MOESM5_ESM.xlsx-Supplementary_Table_5-Unnamed_276
Caption: (PKSP) search to identify novel putative substrates of these kinases. The resulting search produced 1234**5**  Supplementary Table 5
Genes (1526): SMG5, SPEM2, GLI3, C2orf68, VIRMA, GARNL3, PCLAF, USP24, VAPB, DCST2, SERTAD4, EXOSC2, ZNRF3, PSMD12, ERICH3, ALS2, CSRNP2, MEOX2, MYH9, BSN, BCAR3, ZBED4, CNTRL, GAS2L1, ARHGEF17, PPP1R2C, FCHO2, TET1, GSTA5, ORC4, C22orf42, RIMS2, SCAF1, MAP4K3, POU2F2, FGF3, DRC9, ZC3H3, CABYR, MED12, PHF20L1, RETREG1, EAF2, WDR72, GPATCH1, MACROD1, TTC28, NBN, CMYA5, SOWAHB, OLIG1, ABCD2, BOD1L1, EPB41L2, ACSBG1, TNNI3K, NES, KANSL1L, MEX3A, XRCC4, MTBP, DLC1, SVIL, MAP4K4, CRAMP1, HSF2, OR14A16, MORC3, ANK2, MRPL18, ARMH4, TCF20, DNAJC21, VWA5A, XRCC2, P2RX5, RGPD8, VPS13A, DISP3, PRKDC, TNFRSF19, FLCN, SSH1, C5, FAM90A7, RNASE4, F12, FRMD4B, ZBTB4, GRHL3, TIGD6, ABTB3, KLHDC4, RIMBP3C, TPH1, PAPOLA, ARHGEF38, OR2B6, NEK3, RHOBTB3, DIAPH3, CNOT1, ZNF503, HTATSF1, TRPM7, DLEC1, HERPUD1, PAX8, ARID4B, DOCK9, MYH13, FSIP2, ANKS1B, RLF, HLTF, MEAF6, CASS4, SHB, HLX, GPR83, RLN2, PLEKHA4, NDST4, SHC1, KRT9, TESK1, MYCL, DYNC1LI2, PLEKHS1, CDH10, COL28A1, FPGT-TNNI3K, IFIH1, GIT1, PIK3C2G, SYT6, SPEF2, TBC1D16, MAFB, TULP1, PPY, MUC21, SYMPK, NRG3, MYH8, PNISR, PLEKHA7, RAD18, ZNF609, CENPF, ZDHHC6, AFF2, SCD5, FAM124A, SPTBN5, REST, TACC3, ASXL2, PRDM2, EIF2AK2, TMF1, ANAPC1, ANGPTL3, ANHX, COL5A3, KLK4, SPG11, TRIM24, MYOM1, JUP, IRS2, VEZT, MAMSTR, SLCO1B3, AMER2, TP53TG5, SDS, TSNAX, WDR87, MYCBP2, GBP3, CCSER1, SOBP, DOP1A, ATF7IP, CGRRF1, DNAI4, CCDC73, CDKN2AIP, TBC1D9, RABGAP1L, AFG3L2, TEPSIN, RCOR2, UACA, JMY, OR51V1, MAST4, ACIN1, MRPL23, TBC1D9B, PPP1R12B, TARBP1, YWHAZ, POU2F1, DACH1, MYO18A, SLC22A15, ZNF318, GPR179, SRBD1, ZNF395, SOX4, PCDHA2, CAAP1, HNRNPC, DMBT1, PJA1, POM121L2, NFATC3, TLK2, RPRD2, SRFBP1, DOT1L, MYH2, ALG3, CARD10, KCNH2, NHSL1, AGBL3, CNTLN, NSUN7, TRIML2, C10orf67, STK3, SWT1, CALB1, RIF1, SDK2, NCK1, COP1, BRD8, CFLAR, CHST9, CEP72, TANC1, CD6, NASP, NOTUM, SETD1B, BICD1, MRPL1, DAB2, TOPBP1, SLMAP, CUL3, KIF26B, PPFIBP1, CDCA2, CALCRL, USP21, SLC29A3, KDM5D, SMG7, KAT6A, ZDBF2, DSCAM, EEIG2, PJA2, PPP1R15A, PARD3B, JHY, FAM171B, CCDC192, SLITRK2, ZNF274, L1TD1, RFX5, PIBF1, LRRC57, ALPL, TDRD1, PALD1, ERC2, EIF2B5, BLTP3A, CREB3L2, ADNP, TLR4, RAPH1, ARHGEF35, MYO9A, CUL7, NUP85, SIN3B, SIAE, NOLC1, MGA, PLCB1, CEP70, CRTC2, MLLT3, RBM44, CIRSR, TLR8, ZRSR2, TICRR, EIF1AD, ISOC1, PNPLA3, GLIS3, BCL7B, KIF3B, TTN, FAM120A, PSME4, MKKS, EAPP, PHKA2, TOPAZ1, GPATCH2L, ARHGAP21, ZEB2, SNAI2, MPP7, PRPF3, HIVEP3, NHS, ZZZ3, DCAF8L1, FOSB, ZNF469, TECPR1, PACSIN2, UBR5, KATNIP, CA8, HEG1, MYH4, IQGAP3, ATP6V0A2, SLCO4A1, COMTD1, FRAT2, IDO1, TNIK, GPR33, SORBS1, EFCAB13, IRF7, ALPK2, KIAA1210, TLL1, MAGEC1, MYCBPAP, ABTB2, ADRM1, INCENP, SMIM19, AP4M1, ZNF410, RIPOR2, TWIST2, LRRC49, TONSL, CSMD2, TDRD6, KCTD1, SPEG, SALL1, DSPP, FHAD1, GSTA2, BRDT, PLAGL1, HDGFL3, LRIG1, ATXN7, ADGRG6, MYRFL, N4BP3, LRIT1, C3orf49, KCNS3, GON4L, PSMB9, ABCA2, DOCK2, CLIP1, CEP41, CCDC88A, ZNRD2, SIN3A, DCAF5, ELF3, NDUFA10, TRRAP, ANKRD30A, TOX3, TIMD4, ATG9B, YWHAE, USP47, FAM90A9, CTCF, CDH22, DRICH1, HUWE1, ZBTB49, CYP46A1, STK17A, CHD9, PIAS4, STON1-GTF2A1L, CDH5, LEP, AP3B1, CDH2, PKNOX1, PFN4, TLE1, TCOF1, N4BP2, PRR36, RAI1, EQTN, GTF2E1, RASSF4, HIRA, RNF111, NEDD9, MOSPD2, PPRC1, CCDC120, SH2D7, BFSP2, PRKAA1, WIZ, SRCAP, SKA2, GTF2B, ADPRH, SLC23A1, AK9, ATG2A, PCDH12, SNAP25, NDUFAF4, PNPLA1, NVL, DNMT1, NLRP11, ATAD2, CACNA1I, FSD2, NIPBL, KIF1B, SYNE3, STK36, TRIM36, GOLGA3, ATF1, SPATA4, TLE4, SLIT2, CDH7, TRIL, SMG6, NF1, SH3PXD2A, KMT2B, CHD1, IMPDH1, KLHL15, SNAPC1, ZNF438, PCYT1A, PLEKHG1, ZNF548, SH3TC2, ITGA2B, ADGRB2, PNN, C1orf210, MYOM3, PRRC2C, PELO, RLIM, POLD3, COQ6, NFATC2, VPS35L, MDM2, TP53BP2, JPH1, TOGARAM2, CCDC158, CCL27, MSTO1, TRIM2, PHLPP1, ZMAT4, EMX1, SCN7A, CDH4, CASKIN2, TNRC18, SH3BP4, BOP1, C17orf107, CDKN1B, CLSTN1, CCDC32, HEATR3, VARS2, KANSL3, EDRF1, ANKRD52, FGFBP1, DCAF12L1, DDX60L, HELLS, GNL2, LRIG2, MUC12, LAMA4, CELA3A, GPR25, FAM90A8, ANKRD30B, SERINC4, CELSR3, TEF, AGBL2, OR14I1, MYO18B, TENT4A, TNKS2, SYTL4, SCAF11, MAGEB16, AMPH, CDK13, LZTS2, CASZ1, FAT1, HP1BP3, STRA6, CDH19, BRAT1, FANCM, MTM1, RIMBP3B, NBEA, URB1, MAP1A, PYDC1, DNAAF2, TBC1D1, ISLR2, TPH2, GABRQ, MLH3, OR9K2, TNS1, GRAMD1C, FAM227B, RELN, INPP1, HIPK3, NFIA, KDM4A, EIF3CL, MYT1L, USP6, ZNF592, LUZP1, TNFRSF21, NPHS1, RPS6KA2, BCL6B, USP32, AFF3, RGPD5, PDE4DIP, RNF103, SAMD9L, OXER1, VPS9D1, ANKRD11, SETMAR, KIAA1217, BAG1, IL32, IFNAR1, S1PR5, KIF1A, DLG5, DAXX, SLC39A6, FOSL2, CHD2, FAM90A14, KLRB1, OIT3, RALGPS2, CARMIL1, IFFO1, AKAP1, SPHKAP, ARID2, APOB, GLB1L, C2orf78, PLXNB1, RP9, KASH5, RBM19, SLC20A1, ZNF212, PCARE, DNAH2, SCN8A, CPN2, MDFI, RASGRP2, TRPA1, PACS1, LOC101059915, GJD3, LRP1B, PFN1, IFNA8, CRYBG3, LARS1, CALML5, INTS13, ZMYND8, A1BG, WDR81, CECR2, MAP3K21, ARHGAP30, HDAC7, FSIP1, CFAP47, DDX11, PRPF19, CDKL2, SAXO6, CLASP2, CIC, HEMK2, USP29, PHETA2, FYCO1, GSDMA, PIEZO2, SERINC3, KMT2D, BCL2L13, ZNF737, NBPF4, DOLK, PCNX3, HIVEP1, UBN1, BTK, PTPRB, WDFY4, BAHD1, PKMYT1, NUMA1, ARHGAP23, ATP8B2, ERCC6, ANKUB1, TMED3, CENPT, KLK3, ZMAT2, MAGEC2, FZD8, ACD, LOXHD1, MROH5, DMRTA1, CACNB4, DST, MMS19, KCNK5, HECTD4, SCYL1, TPGS2, PSD2, FGD6, BRWD3, NXF2, NKTR, FKBP15, IZUMO1, GSTA1, FREM3, ANKS4B, SZT2, SCN3A, SAMD9, CRTC1, EFCAB3, CCDC92, SLC5A5, BRD3, DACT3, FGD5, SPPL3, TCTN1, SYNRG, TCP11L1, TSC1, LY9, KIAA1549, HOXA1, SLC60A2, NFKBIZ, GCN1, FAM170A, DNASE1L1, GPR15, GPATCH2, CSMD3, SRRM1, FBXL17, RGS22, RAVER1, FAM221B, PLAG1, OR10Q1, ARMC2, SOX17, TARS3, PLEKHM1, C6orf62, RIMKLB, FAM90A1, SOS2, MEX3B, BMX, CEP192, FANCG, MPDZ, USPL1, BRCA1, CNOT11, SELENON, GPAT2, SLC7A6OS, MUC2, CEP152, PLEKHG2, SNX19, FOXO1, LURAP1L, ADAM17, FAT2, TBX3, ATP5PO, AKAP6, FAM90A23, NUAK1, MAPK8IP2, BRD4, AFF1, LPIN3, POFUT2, SENP1, KCMF1, ARID1B, CLSPN, CDC5L, SPANXD, ANXA6, GRPEL1, DSE, PCIF1, LMO7, DENND1C, RNF146, MAP3K13, ZNF827, STON1, DNAH6, WDR75, CYP7B1, FSBP, SLC2A4, YY2, DPAGT1, RNF19A, PDE4C, GRIN3B, DVL2, RAD51D, MYCN, GTPBP1, VPS16, NAGPA, SERPING1, ADSL, ARRDC5, HERC2, SPIRE1, C2orf81, ZFP36L2, CDCA7, SEMA6B, GCC2, HERC5, MAP3K9, GRIN1, PDE4D, GTF3C1, RGL3, UNC80, PTPRS, TRIP12, SLITRK5, HDAC9, BTG3, OR4F17, ATP5MC2, EPS15, ATP6V0A1, DAOA, IKZF4, GAL3ST4, IGFBP7, BCS1L, EIF2AK3, MAP3K8, NCOA3, CENPL, FERMT1, APC, ENPEP, CCDC82, TTC14, ZEB1, CMTR1, NLRP8, GSTO1, NLRP3, SORCS2, PLEKHA2, RUBCNL, NPPC, TBR1, IL23R, MFSD11, TMC7, RPTOR, SLC38A6, HOXC12, SYNE1, BEND6, HIBCH, PLAGL2, CEP135, NEK1, ERF, PHF2, KERA, ANKRD62, FAM90A10, ACAP3, GPX3, POMZP3, UBLCP1, ITGA3, CCDC66, KRTCAP2, RAB3IP, CYP26B1, ZFC3H1, MCC, CCNT2, KLC4, MFRP, PDZD8, MAGEL2, PTCH1, MCM7, PUS10, MYH14, OR4F3, SIGLEC10, MCTP1, TMEM132A, UTY, TMEM40, TMEM79, CDH11, BAHCC1, MLLT10, NXN, NLRC4, IL11, C3orf38, FXR2, KCNE4, LOXL2, TLR3, HR, OR10A4, RNPS1, SIPA1L3, ZSWIM8, MMRN1, CFAP20DC, CCNB3, RALGPS1, ITPKB, GOLGB1, PTPN21, C1orf226, SOX11, GRK3, AFF4, FRAT1, AP1M2, MYH1, PCLO, HOXA4, TAS1R1, MLH1, OR4Q2, DENND4C, HDGF, PARP4, NUP155, UBE2E1, RIMBP3, COL20A1, ATP13A2, PDE4A, PLCH1, KCNV1, DDB1, ALDH3B2, ZNF500, ADGRL4, PRXL2A, SYT15, ATRX, ADGRV1, NRDE2, SHROOM1, DISC1, HFE, PLCH2, FSCB, CASP8, LEPR, AMMECR1, SRSF11, ASH1L, COL1A2, RIMS1, PKD1L3, SLC37A3, USP1, ARHGEF5, ID2, DNHD1, NMI, DCLRE1A, TEK, C17orf75, CDH12, ZMYM1, CD14, BORA, CFAP70, CNTN4, UNC79, MINK1, PLPP6, STBD1, BRD2, CAVIN4, TADA3, CFAP73, VSTM2A, ASPH, MLLT1, PDGFRB, DDIT4, TTC31, SHE, BBIP1, OS9, NCKAP5L, ZNF763, TASOR2, CHML, WNK1, RGPD3, PKHD1L1, MAPK8IP1, EZH1, AP2B1, FRY, ZMYND10, EAF1, POLQ, DNMBP, OR10A6, AEBP2, HSF1, HMX2, NLRC3, DUS2, TBX18, CELA3B, IBTK, LYVE1, DNAH9, RP1, CARMIL3, B3GALT4, BCL7C, TEX35, NUFIP2, JOSD1, ESYT1, NRG2, DNTTIP1, SIPA1L1, LSP1, KBTBD6, SHISA6, DNAH7, ABL1, KIAA0232, NSMAF, BCL10, MFAP3L, SETD2, MYH3, ZNF703, HDGFL2, ITGA5, OPTN, QTRT1, MUC16, WEE2, TNF, PSME3, SACK1D, CCHCR1, CSF1R, ARHGEF6, ZFAND3, MUC3A, E2F4, ATP8B4, LIPT1, TRAF3, CPEB1, ANKRD31, RGS7BP, TMEM168, MICAL3, EIF3C, SERPINB9, TNKS, UTP20, CES1, RABGGTA, RYR2, HMGXB4, CPLANE1, SLAIN1, FAM90A26, B2M, MYBL2, RPGRIP1L, CFAP100, SYDE1, MAP3K1, SCARF1, SH3KBP1, GLB1L3, CEP162, LPIN1, FAM133B, POLR1G, CARD6, PPP1R26, RNF103-CHMP3, LRRC42, CUL9, AMBRA1, BAZ2A, VSTM4, URB2, SPOPL, PNMA8B, BMPR2, MACF1, MYOCD, CHD7, COPB2, CPM, TRIM28, AP1B1, NKAPD1, CPNE6, FNDC7, CIZ1, BHLHE23, POPDC1, NUBPL, CD177, SATB2, ZNRF4, R3HDM1, BLTP3B, SPANXC, AGGF1, EPHX1, FUOM, PHIP, KDM5C, ONECUT1, NUP188, TIGD7, LAMB3, FAM161B, AP3B2, XPO7, NCOA7, KLRC2, AJAP1, PNPLA7, TSHZ2, TBC1D4, VPS13C, PODXL2, EEIG1, TACC2, SALL2, YEATS2, ETAA1, FRYL, CFAP44, DYNC2I1, NPAS2, AUTS2, TP53TG3, PCDH15, SSUH2, EML6, TTBK2, CALCOCO1, PHF3, RESF1, DDX28, NAP1L3, TRIB1, OR5M11, EIF6, C19orf44, RAPGEFL1, JCAD, NR4A1, USP37, ZNF619, LRRC8A, THY1, BMP10, LRRC59, KCNH7, ZNF442, PRR14L, MYH11, DCTN1, ANO10, GOLGA4, ANK3, CAND1, HMG20B, ADGRA2, ZNF687, LRRIQ4, ARHGAP31, IL9R, KMT5B, ROBO4, MAP1B, PPP6R2, OR4F5, LARP7, PKHD1, BLTP1, PPP1R3B, HS1BP3, PTPRZ1, LYST, MFAP1, SMARCC2, SACS, ATRIP, DPPA5, BMS1, MYOC, HPSE2, ZMYM6, WDR24, ZC3H7B, CA5B, PNLIP, SYTL2, RAPGEF2, ECPAS, NEK10, ECD, STAG2, MIIP, PRSS55, NAIP, DCHS2, SREK1, ESPL1, LPO, ARFGEF1, RBMX2, QSER1, KTN1, SART1, NLRP13, CCNT1, DCAF8L2, KGD4, LRP12, SLC12A3, CENPP, XPC, DGKD, CBX2, CABIN1, ERN1, CFAP97, RPAP3, ULK1, ZCCHC10, ZNF200, DRAXIN, TMC1, NFKBIE, INF2, TNS3, PLPPR3, FAM114A2, CTPS1, PTPRD, DRC1, USP25, KMT2A, PRRC2A, TM9SF2, TSC2, DDIAS, BRPF1, MYH7, MZT1, ATXN7L1, RYR3, NLRC5, PPP1R13L, BNIP2, IGSF22, GSTCD, CARD8, RANBP2, MAGEB4, OR4F21, UNC13C, SYNJ1, MARF1, OR6B1, THADA, AP5B1, PTGIR, CCDC93, EZH2, SLC5A2, MIA3, CAND2, PWWP2A, GAB3, ANKIB1, MUC4, C2CD3, CWC22, KIF20B, NKAIN4, BICRA, FEM1C, SCN9A, MEI1, FZD5, MRGPRD, EDC4, NFE2L1, LIPE, CSMD1, RGPD4, ERBIN, DGKG, CCDC33, WASHC2A, SMCR8, ARHGEF4, NREP, IL4I1, C1GALT1C1, ARHGAP33, SEMA6D, ZIC4, CFAP46, OXR1, PRKACB, SPECC1, KIF17, CPAP, GMNN, MAFA, CKB, SCN2A, OR4C3, DNAH3, MTMR14, ZFYVE26, GPLD1, METTL18, MLLT6, GTF2F1, ZNF385C, NBPF6, TEX11, EVI5, ZRANB2, HEATR6, TNFRSF12A, STXBP5, OR2W1, CCDC39, COL22A1, MIER3, RIN2, ARAP3, CYLC1, TRPS1, TMEM237, OR4A15, WASHC2C, PLEKHH1, NLRP9, FOCAD, IRAG2, DTNB, HJURP, FOXN1, TCP11X1, CDH8, SRRM2, SPATA2, PEX11A, AGAP2, OBI1, MIS18BP1, CAPRIN1, HIF3A, TPP2, SHROOM2, NKX6-1, GDA, SLC35A2, PGBD4, SLC39A5, INO80E, DNASE2B, SHOC2, HIVEP2, ZNF536, SUOX, SARM1, CDIN1, FOLH1, ITGB7, UBTF, PRAMEF19, SRRT, LRP6, LPIN2, CLN3, UNC13B, PPP1R15B, RBP3, ZNF776, TAOK2, DCAF6, HOXA3, ANAPC4, CDS1, MRPL32, RAG1, CFAP36, BICD2, FCER2, GATA3, JAZF1, SETD1A, AIG1, GPHRB, STRC, TP53TG3D, DDR1, KIAA0825, SATL1, IL17RA, FANCD2, CEP350, EVI5L, SEC24B, CXorf49, BRWD1, ARHGAP20, LMTK3, PRKAR2A, ARRB1, RNF43, CUL4B, FAM161A, DHX34, GBP1, RNF157, MAP3K7, TLE3, C10orf71, GBP2, USP54, PTP4A3, SH3BP5, MEF2C, PDZD7, DYNC2H1, C1orf52, ODF4, KLRC3, SYT16, PNOC, CUX2, STAT2, PPBP, BDP1, TMEM239, CAST, ZNF98, ARID4A, RSBN1L, FXN, PIGZ, RNF31, ARHGAP26, PLIN5, FAM90A22, ZNF550, KMT2C, PPP5C, SP4, NUP214, B4GALT2, ATN1, NCAPG, SCN1A, PLEKHG5, UBE4B, CCDC144A, PELP1, MICAL2, MAST3, GPSM1, SPTA1, CST6, AP3D1, PLEKHG3, DGKH, CGN, TSLIG2, PARD3, PML, DNMT3L, NRK, FILIP1, TLE2, OTUD4, MCF2L, RPF1, B3GNT8, SPDYA, NRDC, VCAN, LAMA1, CEP15, SLC35B1, HHEX, COMMD10, HASPIN, CDON, LINS1, TERF2, TXNDC16, CCNG2, MED4, DVL1
